Paper: PMC9513884
Gene lists read by software from the paper's tables and supplementary files (Rummagene). Names were converted to human gene symbols, whatever the organism studied; row order is not kept.

Column: 12920_2022_1339_MOESM2_ESM.xlsx-Sheet1-Table_S1_52_pyroptosis-related_genes
Caption: A total of 5**2**  Additional file 2. Table S1 52 pyroptosis-related genes
Genes (52): GPX4 GZMA CHMP4B CASP9 CHMP6 GSDMD TNF SCAF11 AIM2 NLRP1 NLRC4 NLRP3 GSDMC IRF2 ELANE GZMB GSDMA TP53 IL1B PRKACA IL6 IRF1 NLRP6 CHMP4C CHMP2B CASP4 TP63 BAX CHMP2A CASP5 PLCG1 CHMP3 IL18 PYCARD BAK1 CHMP4A NOD1 CASP3 NLRP7 NOD2 CHMP7 CASP6 HMGB1 PJVK TIRAP NLRP2 CASP1 CASP8 GSDMB GSDME IL1A CYCS

Column: 12920_2022_Article_1339.nxml--Gene_name
Caption: on the optimal λ value, 6 genes (Fig. 3B, C) and their coefficients (Table **1**)  Construction of a pyroptosis-related signature in ccRCCELANEAIM2GSDMBIL6NLRP1NOD2
Genes (6): IL6 GSDMB AIM2 ELANE NLRP1 NOD2

Column: 12920_2022_1339_MOESM3_ESM.xlsx-Sheet1-Unnamed_1
Caption: Additional file 3. Table S2 Markers of immune cells and pathways
Genes (28): IDO1 CMA1 BACH2 CD83 CCL5 CCL16 EVI2B ITM2C HLA-E IL12RB2 CD4 PMCH B2M DDX4 CLEC4C BTLA CD1A PDCD1 GPR146 CD40 IFNG CD2 PRF1 CXCL10 CD8A CCL17 VSIR KLRC1

Column: 12920_2022_1339_MOESM3_ESM.xlsx-Sheet1-Unnamed_2
Caption: Additional file 3. Table S2 Markers of immune cells and pathways
Genes (26): CD1E TBX21 CD38 MS4A2 CD58 CXCL13 HLA-A LAIR2 PLAT CD226 BANK1 TPO KLRF1 LAG3 TMPRSS6 GZMA SELP VSIR CD274 CD19 CXCR3 CCL22 LAMP3 IFIT1 HSD17B11 CD68

Column: 12920_2022_1339_MOESM3_ESM.xlsx-Sheet1-Unnamed_3
Caption: Additional file 3. Table S2 Markers of immune cells and pathways
Genes (23): CLEC5A CXCR5 GZMB TAP1 HLA-C KDM6B TGFBR2 CD209 CTLA4 LGALS9 CD8B BLK CTSC CD160 CCND1 CCL1 IFIT2 CD27 SMAD2 AHR TPSAB1 CD70 THEMIS2

Column: 12920_2022_1339_MOESM3_ESM.xlsx-Sheet1-Unnamed_4
Caption: Additional file 3. Table S2 Markers of immune cells and pathways
Genes (18): BTLA ICOSLG CXCL10 IFIT3 TNFRSF9 CD244 CD28 LGMN LAPTM4B MEGF9 STAT4 IL3RA CXCR6 CCL13 CXCL2 GLYR1 CYBB PDCD1LG2

Column: 12920_2022_1339_MOESM3_ESM.xlsx-Sheet1-Unnamed_5
Caption: Additional file 3. Table S2 Markers of immune cells and pathways
Genes (16): SLAMF1 CCL14 CXCL13 NECTIN3 GATA3 FUCA1 CD38 TFRC PLAUR MNDA IRF7 CD40LG ICOS CD274 CD79A HLA-DQB1

Column: 12920_2022_1339_MOESM3_ESM.xlsx-Sheet1-Unnamed_6
Caption: Additional file 3. Table S2 Markers of immune cells and pathways
Genes (17): AIM2 ISG20 NLRP12 CTLA4 IL26 IL12RB2 F5 CD80 IRF8 RNF145 TNFSF14 ICOS TGFBR3 CD79B CXCL9 HLA-DQB2 GPNMB

Column: 12920_2022_1339_MOESM3_ESM.xlsx-Sheet1-Unnamed_7
Caption: Additional file 3. Table S2 Markers of immune cells and pathways
Genes (16): TIGIT FCRL1 SLAMF1 TNFSF15 LTA MMP7 HLA-DQA2 GNLY NETO2 MX1 IL11RA HS3ST2 HAVCR2 PDCD1LG2 LILRA4 PADI4

Column: 12920_2022_1339_MOESM3_ESM.xlsx-Sheet1-Unnamed_8
Caption: Additional file 3. Table S2 Markers of immune cells and pathways
Genes (16): TNFSF18 SELL CCL11 LGMN MX2 TIGIT HLA-DQA1 PHEX GZMB LAG3 ADAT2 CSF2 KLRD1 ICAM1 FCRL3 TNFRSF18

Column: 12920_2022_1339_MOESM3_ESM.xlsx-Sheet1-Unnamed_9
Caption: Additional file 3. Table S2 Markers of immune cells and pathways
Genes (15): IFNG MMP9 HLA-A MX2 TRANK1 CHST2 LAIR1 HVCN1 TNFSF4 PLD4 TNFRSF25 IRF4 CD70 IL4I1 RSAD2

Column: 12920_2022_1339_MOESM3_ESM.xlsx-Sheet1-Unnamed_10
Caption: Additional file 3. Table S2 Markers of immune cells and pathways
Genes (14): IL33 TIGIT CTLA4 CXCL9 TNFSF10 TNFSF9 TM4SF19 HLA-DMA TNFSF8 IL12A PRKCQ TNFRSF4 PTCRA RALGPS2

Column: 12920_2022_1339_MOESM3_ESM.xlsx-Sheet1-Unnamed_11
Caption: Additional file 3. Table S2 Markers of immune cells and pathways
Genes (9): IL12B NFE2L3 ANXA1 HLA-DOB CXCL12 FCRL5 ICOSLG TNFRSF8 TNFSF9

Column: 12920_2022_1339_MOESM3_ESM.xlsx-Sheet1-Unnamed_12
Caption: Additional file 3. Table S2 Markers of immune cells and pathways
Genes (8): IRF1 LIMA1 CXCL10 TNFRSF9 SIRPG HLA-DRB1 KIR3DL1 TLR2

Column: 12920_2022_1339_MOESM3_ESM.xlsx-Sheet1-Unnamed_13
Caption: Additional file 3. Table S2 Markers of immune cells and pathways
Genes (8): TNFSF14 CD86 BMPER LPXN PRF1 PLA2G2D HFE IL1R2

Column: 12920_2022_1339_MOESM3_ESM.xlsx-Sheet1-Unnamed_14
Caption: Additional file 3. Table S2 Markers of immune cells and pathways
Genes (7): PDCD1 ITGA2 BMP8A HLA-B ICOS STAT1 IL2RG

Column: 12920_2022_1339_MOESM3_ESM.xlsx-Sheet1-Unnamed_15
Caption: Additional file 3. Table S2 Markers of immune cells and pathways
Genes (7): LAIR1 CCL5 CXCL11 MX1 HSDL2 TBX21 HLA-DRB5

Column: 12920_2022_1339_MOESM3_ESM.xlsx-Sheet1-Unnamed_16
Caption: Additional file 3. Table S2 Markers of immune cells and pathways
Genes (6): TNFRSF8 HLA-DOA HMOX1 LCK IL21R HTATIP2

Column: 12920_2022_1339_MOESM3_ESM.xlsx-Sheet1-Unnamed_17
Caption: Additional file 3. Table S2 Markers of immune cells and pathways
Genes (6): FKBP1A CD276 TNFSF15 TRAF3IP3 HLA-DPB1 IL17B

Column: 12920_2022_1339_MOESM3_ESM.xlsx-Sheet1-Unnamed_18
Caption: Additional file 3. Table S2 Markers of immune cells and pathways
Genes (6): TNFRSF14 TNFRSF9 HLA-DRA CD86 TIGIT TIRAP

Column: 12920_2022_1339_MOESM3_ESM.xlsx-Sheet1-Unnamed_19
Caption: Additional file 3. Table S2 Markers of immune cells and pathways
Genes (5): CCR8 ILF2 MAL IL33 IDO2

Column: 12920_2022_1339_MOESM3_ESM.xlsx-Sheet1-Unnamed_20
Caption: Additional file 3. Table S2 Markers of immune cells and pathways
Genes (5): LILRB1 PTGES CX3CR1 LTA CD276

Column: 12920_2022_1339_MOESM3_ESM.xlsx-Sheet1-Unnamed_21
Caption: Additional file 3. Table S2 Markers of immune cells and pathways
Genes (6): TNFRSF12A HLA-F SLC35F2 CCR8 DOK2 CD40

Column: 12920_2022_1339_MOESM3_ESM.xlsx-Sheet1-Unnamed_22
Caption: Additional file 3. Table S2 Markers of immune cells and pathways
Genes (6): IL21R TNFRSF4 HLA-G TNFSF12 CD6 SCARB1

Column: 12920_2022_1339_MOESM3_ESM.xlsx-Sheet1-Unnamed_23
Caption: Additional file 3. Table S2 Markers of immune cells and pathways
Genes (6): PAG1 TNFSF14 HLA-DMB AHCYL1 CSF3 CD14

Column: 12920_2022_1339_MOESM3_ESM.xlsx-Sheet1-Unnamed_24
Caption: Additional file 3. Table S2 Markers of immune cells and pathways
Genes (6): BLNK TNFSF4 HHLA2 HLA-DPA1 LAX1 SOCS2

Column: 12920_2022_1339_MOESM3_ESM.xlsx-Sheet1-Unnamed_25
Caption: Additional file 3. Table S2 Markers of immune cells and pathways
Genes (5): BMP3 PLEK CD244 IFIT3 ETV7

Column: 12920_2022_1339_MOESM3_ESM.xlsx-Sheet1-Unnamed_26
Caption: Additional file 3. Table S2 Markers of immune cells and pathways
Genes (5): CX3CL1 RETNLB BCL2L1 CD274 PIK3CD

Column: 12920_2022_1339_MOESM3_ESM.xlsx-Sheet1-Unnamed_27
Caption: Additional file 3. Table S2 Markers of immune cells and pathways
Genes (5): BMP5 IFIT2 RRAGB HAVCR2 SLAMF1

Column: 12920_2022_1339_MOESM3_ESM.xlsx-Sheet1-Unnamed_28
Caption: Additional file 3. Table S2 Markers of immune cells and pathways
Genes (5): ACSL4 CXCR2 XCL1 ISG15 CD27

Column: 12920_2022_1339_MOESM3_ESM.xlsx-Sheet1-Unnamed_29
Caption: Additional file 3. Table S2 Markers of immune cells and pathways
Genes (5): GPR171 OAS2 BTLA CHRNA6 TNFRSF10D

Column: 12920_2022_1339_MOESM3_ESM.xlsx-Sheet1-Unnamed_30
Caption: Additional file 3. Table S2 Markers of immune cells and pathways
Genes (5): BMP2 LGALS9 REL BATF XCL2

Column: 12920_2022_1339_MOESM3_ESM.xlsx-Sheet1-Unnamed_31
Caption: Additional file 3. Table S2 Markers of immune cells and pathways
Genes (5): LAX1 OAS3 TBX21 CXCL14 TMIGD2

Column: 12920_2022_1339_MOESM3_ESM.xlsx-Sheet1-Unnamed_32
Caption: Additional file 3. Table S2 Markers of immune cells and pathways
Genes (5): CCL28 CD2 ADPRH CD28 CD44

Column: 12920_2022_1339_MOESM3_ESM.xlsx-Sheet1-Unnamed_33
Caption: Additional file 3. Table S2 Markers of immune cells and pathways
Genes (5): TNFRSF4 CD53 CXCL3 CD48 PPARG

Column: 12920_2022_1339_MOESM3_ESM.xlsx-Sheet1-Unnamed_34
Caption: Additional file 3. Table S2 Markers of immune cells and pathways
Genes (5): TNFRSF25 KLHL6 BST2 ANKRD10 BMP6

Column: 12920_2022_1339_MOESM3_ESM.xlsx-Sheet1-Unnamed_35
Caption: Additional file 3. Table S2 Markers of immune cells and pathways
Genes (5): CCL21 CD40LG OAS1 SLAMF6 CD274

Column: 12920_2022_1339_MOESM3_ESM.xlsx-Sheet1-Unnamed_36
Caption: Additional file 3. Table S2 Markers of immune cells and pathways
Genes (5): NOX1 CASP1 CD40 CXCL9 ADORA2A

Column: 12920_2022_1339_MOESM3_ESM.xlsx-Sheet1-Unnamed_37
Caption: Additional file 3. Table S2 Markers of immune cells and pathways
Genes (5): VTCN1 LY75 PLA2G2A SIT1 CCL23

Column: 12920_2022_1339_MOESM3_ESM.xlsx-Sheet1-Unnamed_38
Caption: Additional file 3. Table S2 Markers of immune cells and pathways
Genes (5): IFIT1 IL6 TNFRSF4 CD160 NPTN

Column: 12920_2022_1339_MOESM3_ESM.xlsx-Sheet1-Unnamed_39
Caption: Additional file 3. Table S2 Markers of immune cells and pathways
Genes (5): CD79A CD44 IFITM3 SSTR3 TNFRSF18

Column: 12920_2022_1339_MOESM3_ESM.xlsx-Sheet1-Unnamed_40
Caption: Additional file 3. Table S2 Markers of immune cells and pathways
Genes (5): GRSF1 IL1RN IL17RD TNFSF18 CD247
